Paper: PMC8128987
Gene lists read by software from the paper's tables and supplementary files (Rummagene). Names were converted to human gene symbols, whatever the organism studied; row order is not kept.

Column: mmc1.xlsx-BM-Gene_name
Caption: Multimedia component 1
Genes (60): ELANE MYH9 LYZ RAB11A VIM GDI2 HSPA1A LTF HMGB2 MNDA ACTB CAPZB NAMPT FKBP1A GPI OLFM4 GCA TALDO1 MYL12B MYL6 CAP1 ARPC1B AZU1 ACTN1 PNP CLC ARPC2 MMP8 LTA4H PYCARD GLRX VCL ARPC4 LCN2 ACTR3 GSTP1 CSTA FLNA ACTR2 ARPC3 ACTN4 CLIC1 ARHGDIB CAT PRDX6 RAB7A LBP HMGB1 LDHA CHI3L2 PRTN3 PRDX5 S100A9 ANXA1 S100A8 CTSG PGD G6PD MPO CAMP

Column: mmc1.xlsx-TBM-Gene_name
Caption: Multimedia component 1
Genes (15): C1QC WARS1 ITIH4 JCHAIN TYMP SECTM1 APOH C1QB AZGP1 ADAMDEC1 CPB2 SERPINA4 GBP1 APCS CD44

Column: mmc2.docx-4-BM_group_3
Caption: Multimedia component 2
Genes (75): LCN2 ACTN1 GPI CAP1 PGD FLNA ARPC2 GBP1 SECTM1 ELANE C1QB ACTR2 PRTN3 CPB2 LDHA GLRX ARPC4 CSTA MPO TALDO1 PRDX6 MYH9 WARS1 CTSG C1QC SERPINA4 AZU1 ADAMDEC1 LTA4H AZGP1 CAT HMGB2 NAMPT GDI2 HMGB1 MYL6 APOH G6PD LYZ GCA LBP PRDX5 PYCARD CAMP S100A8 MYL12B ACTN4 ACTB TYMP CAPZB CD44 ACTR3 ANXA1 ARPC1B ARHGDIB S100A9 GSTP1 HSPA1A CLIC1 JCHAIN ARPC3 VIM RAB11A APCS MNDA RAB7A LTF CHI3L2 MMP8 ITIH4 OLFM4 FKBP1A VCL PNP CLC
